Paper: PMC9898911 (part 3 of 12)
Gene lists read by software from the paper's tables and supplementary files (Rummagene). Names were converted to human gene symbols, whatever the organism studied; row order is not kept.

Column: 12915_2023_1516_MOESM7_ESM.xlsx-FrozenCell-Gene_name
Genes (2391): AARS1, AARS2, AASDHPPT, ABCB10, ABCB6, ABCB7, ABCC1, ABCC11, ABCD3, ABCE1, ABCF1, ABCF2, ABHD11, ABHD14A, ABHD14B, ABHD16A, ABHD5, ABI1, ABR, ACAA1, ACACA, ACAD11, ACAD8, ACAD9, ACADL, ACADM, ACADS, ACADSB, ACADVL, ACAT1, ACAT2, ACBD3, ACE, ACLY, ACO1, ACO2, ACOT6, ACOT7, ACOT9, ACOX1, ACP2, ACP3, ACSF2, ACSL1, ACSL3, ACSL4, ACSL5, ACSS1, ACSS2, ACTBL2, ACTG1, ACTN1, ACTN4, ACTR10, ACTR1B, ACTR2, ACTR3, ADA, ADAM10, ADAR, ADD1, ADD3, ADGRG1, ADH4, ADH5, ADI1, ADK, ADO, ADPGK, ADPRS, ADRM1, ADSS2, AEBP1, AFDN, AFG3L2, AFP, AGA, AGL, AGO1, AGO2, AGPAT4, AGPS, AGR2, AGRN, AHCY, AHNAK, AHSA1, AIFM1, AIMP1, AIMP2, AK1, AK2, AKAP13, AKR1B1, AKR7L, ALAD, ALB, ALCAM, ALDH16A1, ALDH18A1, ALDH1A1, ALDH1A3, ALDH1L1, ALDH1L2, ALDH3A2, ALDH3B1, ALDH4A1, ALDH6A1, ALDH7A1, ALDH9A1, ALDOA, ALDOC, ALOX15B, ALPL, AMDHD1, AMDHD2, AMPD2, AMPD3, ANGPTL2, ANK1, ANK2, ANKFY1, ANKRD22, ANP32A, ANPEP, ANXA1, ANXA11, ANXA2, ANXA3, ANXA4, ANXA5, ANXA6, ANXA7, ANXA8L1, ANXA9, AOC3, AP1B1, AP1M1, AP1M2, AP1S1, AP2A1, AP2A2, AP2B1, AP2M1, AP3B1, AP3M1, APBB1, APEH, APEX1, API5, APLP2, APMAP, APOA1, APOBR, APOE, APOO, APP, APPL1, APRT, AQR, ARAF, ARCN1, ARF4, ARF6, ARFGAP1, ARFGAP2, ARFGAP3, ARFGEF1, ARFIP1, ARFIP2, ARG2, ARHGAP1, ARHGAP18, ARHGDIA, ARHGEF2, ARID1A, ARL1, ARL6IP5, ARL8B, ARMCX3, ARMH3, ARPC1A, ARPC1B, ARPC2, ARPC3, ARPC4, ARRB1, ARSA, ARVCF, ASAH1, ASCC3, ASNS, ASPH, ASPRV1, ASPSCR1, ATAD3A, ATG4B, ATG5, ATIC, ATL3, ATP13A1, ATP1A1, ATP1B1, ATP2A2, ATP2B1, ATP2B4, ATP2C1, ATP5F1A, ATP5F1B, ATP5F1C, ATP5F1D, ATP5IF1, ATP5MG, ATP5PB, ATP6AP1, ATP6AP2, ATP6V0A1, ATP6V0D1, ATP6V1A, ATP6V1B2, ATP6V1C1, ATP6V1D, ATP6V1E1, ATP6V1H, ATXN10, AUH, AUP1, B3GAT3, B3GNT3, B4GALT5, B4GALT7, B4GAT1, BAG3, BAG6, BAIAP2, BAK1, BAX, BCAM, BCAR1, BCAT1, BCAT2, BCKDHB, BCKDK, BCS1L, BDH1, BGN, BICD2, BID, BIRC6, BLMH, BLVRA, BLVRB, BMP1, BMP2K, BOLA2B, BPGM, BPI, BPNT1, BRK1, BST1, BTD, BUB3, BZW1, BZW2, C1QBP, C1S, C2, C3, C5orf34, CA9, CAB39, CAD, CALD1, CALR, CAMK2D, CAMLG, CAND1, CANT1, CANX, CAP1, CAPG, CAPN1, CAPN2, CAPN5, CAPN6, CAPNS1, CAPRIN1, CAPS, CAPZA1, CAPZA2, CAPZB, CARMIL1, CARS1, CASK, CASP14, CASP6, CAST, CASTOR1, CAT, CAV1, CAVIN1, CAVIN3, CBFB, CBR3, CBR4, CBS, CC2D1A, CCAR1, CCAR2, CCDC22, CCDC47, CCDC90B, CCP110, CCT2, CCT3, CCT4, CCT5, CCT6A, CCT8, CD109, CD151, CD302, CD44, CD79A, CD82, CD9, CDC23, CDC37, CDC42, CDC42EP1, CDC50A, CDC73, CDCP1, CDH1, CDH13, CDH3, CDIPT, CDK1, CDK4, CDK6, CDKN2AIP, CEACAM1, CELF1, CEP192, CEP250, CERT1, CES5A, CFB, CFL1, CGN, CHCHD3, CHDH, CHID1, CHKB, CHL1, CHORDC1, CHP1, CIAO2B, CILP2, CKAP4, CKAP5, CKB, CKMT1A, CLDN3, CLEC11A, CLIC1, CLIC4, CLINT1, CLPB, CLPX, CLSTN1, CLTA, CLTC, CLU, CLUH, CNBP, CNDP2, CNN1, CNN3, CNOT1, CNOT12, CNOT3, CNOT9, CNP, CNPY2, CNPY4, COASY, COBLL1, COG1, COG7, COL12A1, COL14A1, COL15A1, COL1A1, COL1A2, COL4A1, COL5A2, COL6A1, COL6A3, COLGALT1, COMMD2, COMMD4, COMMD5, COMMD9, COMT, COMTD1, COPA, COPB1, COPB2, COPE, COPG1, COPG2, COPS2, COPS3, COPS4, COPS5, COPS7A, COPS8, COQ5, COQ6, CORO1B, CORO1C, CORO7, COX4I1, COX5A, COX5B, COXFA4L2, CP, CPA4, CPD, CPNE2, CPNE3, CPOX, CPSF1, CPSF2, CPSF3, CPT1A, CPT2, CRABP2, CRIP2, CRK, CRKL, CRNKL1, CROT, CRTAP, CRYAB, CRYBG1, CRYL1, CS, CSDE1, CSE1L, CSNK1A1, CSNK1G1, CSNK2A1, CSNK2A2, CSNK2B, CSPG4, CSTB, CSTF1, CSTF2, CTBP1, CTBP2, CTH, CTNNA1, CTNNA2, CTNNB1, CTNNBL1, CTNND1, CTPS1, CTPS2, CTSA, CTSB, CTSC, CTSD, CTSH, CTSL, CTSZ, CTTN, CUL1, CUL2, CUL3, CUTA, CYB5R1, CYB5R3, CYBC1, CYBRD1, CYC1, CYP1B1, CYP27A1, CYP2R1, CYP4F22, CYP51A1, CYRIB, DAD1, DAG1, DARS1, DAZAP1, DBN1, DBNL, DBT, DCAF1, DCAF8, DCAKD, DCPS, DCTN1, DCTN2, DCTN3, DCTN4, DCTPP1, DCXR, DDAH1, DDAH2, DDB1, DDO, DDOST, DDT, DDX1, DDX17, DDX21, DDX23, DDX27, DDX39A, DDX39B, DDX3X, DDX46, DDX47, DDX5, DDX50, DDX6, DDX60, DECR1, DECR2, DEGS2, DERL1, DGAT1, DHCR7, DHODH, DHRS1, DHRS13, DHRS2, DHRS7, DHX15, DHX30, DHX36, DHX58, DHX9, DIAPH1, DIP2B, DIS3, DKC1, DLAT, DLD, DLG1, DLST, DNAJA1, DNAJB1, DNAJB11, DNAJB2, DNAJC10, DNAJC11, DNAJC13, DNAJC6, DNAJC7, DNASE1L1, DNM1L, DNM2, DNMT1, DNPEP, DOCK1, DOCK5, DOCK9, DOHH, DPM1, DPP3, DPP4, DPP7, DPY19L3, DPYD, DPYSL2, DRG2, DSC1, DSG2, DSP, DSTN, DUT, DYNC1H1, DYNC1I2, DYNLT3, DYRK1B, DYRK3, ECH1, ECHDC1, ECHDC2, ECHS1, ECI1, ECM1, ECPAS, EDC4, EDIL3, EEA1, EEF1B2, EEF1D, EEF1E1, EEF1G, EEF2, EEF2K, EEFSEC, EFCAB8, EFEMP2, EFHD2, EFL1, EFTUD2, EGFR, EHD1, EHD2, EHD4, EHHADH, EHMT2, EIF2AK2, EIF2B2, EIF2B4, EIF2B5, EIF2S1, EIF2S2, EIF2S3, EIF3A, EIF3B, EIF3D, EIF3E, EIF3F, EIF3G, EIF3I, EIF3K, EIF3L, EIF3M, EIF4A1, EIF4A2, EIF4A3, EIF4B, EIF4EBP3, EIF4G1, EIF4G2, EIF4G3, EIF4H, EIF5A, EIF6, ELAC2, ELAVL1, ELL, ELMO1, ELMO2, ELMO3, ELOB, EMC1, EMC2, EMC6, EMD, EMILIN1, EML2, EML3, EML4, ENAH, ENDOD1, ENO1, ENO2, ENPP1, ENTPD3, EOGT, EPB41L2, EPCAM, EPHA1, EPHA2, EPHB3, EPHX1, EPHX2, EPHX3, EPM2AIP1, EPPK1, EPRS1, EPS8, EPS8L1, EPS8L2, EPX, ERAP1, ERC1, ERGIC1, ERGIC3, ERH, ERLEC1, ERLIN2, ERMP1, ERO1A, ERP29, ERP44, ESD, ESRP1, ESYT1, ESYT2, ETF1, ETFA, ETFB, ETFDH, ETHE1, EVPL, EWSR1, EXD3, EXOC1, EXOC2, EXOC3, EXOC4, EXOC5, EXOC6B, EXOC7, EXOSC10, EXOSC2, EXOSC3, EXOSC6, EZR, F11, F13A1, FA2H, FABP3, FABP4, FADS2, FAF2, FAH, FAM110A, FAM114A1, FAM120A, FAM162A, FAM234A, FAM91A1, FARSA, FARSB, FASN, FASTKD4, FAT1, FAT2, FBLIM1, FBLL1, FBLN1, FBLN5, FBN1, FBP1, FBXL8, FBXO2, FBXO3, FBXO7, FCSK, FDFT1, FDPS, FDX1, FDXR, FECH, FERMT2, FGB, FGL2, FH, FHL1, FHOD1, FIS1, FKBP10, FKBP11, FKBP15, FKBP1A, FKBP4, FLII, FLNA, FLNB, FLOT1, FMOD, FMR1, FN1, FN3KRP, FOCAD, FOLH1, FOLR1, FRMD8, FRRS1, FSCN1, FTH1, FUBP1, FUBP3, FUCA1, FXR1, FZD7, G3BP1, G6PD, GAA, GABPA, GAK, GAL3ST2, GALE, GALK1, GALK2, GALNS, GALNT2, GALNT6, GALT, GAN, GANAB, GAPVD1, GARIN1B, GARS1, GAS6, GATAD2B, GATD3, GBA1, GBA2, GBE1, GBF1, GBP6, GC, GCAT, GCC1, GCLC, GCN1, GDI1, GDI2, GDPD3, GEMIN5, GET3, GFM1, GFPT1, GFUS, GGACT, GGCX, GGH, GGT6, GHDC, GHITM, GIPC1, GIT1, GK, GLB1, GLB1L, GLG1, GLO1, GLRX3, GLUD1, GLUL, GMDS, GMFB, GMPPA, GMPPB, GMPS, GNA11, GNA13, GNA14, GNAI2, GNAI3, GNAQ, GNAS, GNB1, GNE, GNG12, GNL1, GNS, GOLGA2, GOLGA3, GOLGA5, GOLGB1, GOLM2, GOLPH3L, GORASP1, GORASP2, GOSR1, GOT1, GOT2, GPAA1, GPC6, GPD1L, GPD2, GPHN, GPI, GPRC5C, GPRC5D, GPS1, GPX1, GPX2, GRB2, GRB7, GRHPR, GRIPAP1, GRN, GRWD1, GSDMA, GSDMD, GSK3A, GSK3B, GSN, GSR, GSS, GSTK1, GSTO1, GSTP1, GTF2I, GTPBP4, GUK1, GUSB, GYS1, H2AC18, H6PD, HACD3, HACE1, HACL2, HADH, HADHA, HADHB, HAPLN1, HAPLN3, HARS1, HAT1, HDAC6, HDDC3, HDGF, HDHD3, HDLBP, HEATR3, HECTD3, HELZ2, HEXA, HEXB, HGS, HGSNAT, HIBCH, HID1, HIP1, HIP1R, HK1, HK2, HLA-DQB2, HM13, HMCN1, HMCN2, HMGB1, HMGCL, HMGCS1, HMOX1, HMOX2, HNRNPA2B1, HNRNPA3, HNRNPAB, HNRNPC, HNRNPD, HNRNPDL, HNRNPF, HNRNPH1, HNRNPH2, HNRNPH3, HNRNPK, HNRNPL, HNRNPM, HNRNPR, HNRNPU, HNRNPUL1, HNRNPUL2, HOOK3, HP1BP3, HPCAL1, HPRT1, HS1BP3, HSD11B1, HSD17B10, HSD17B12, HSD17B4, HSDL1, HSDL2, HSP90AA1, HSP90AB1, HSP90B1, HSPA1L, HSPA4, HSPA4L, HSPA5, HSPA8, HSPA9, HSPB1, HSPB6, HSPB8, HSPBP1, HSPD1, HSPE1, HSPG2, HSPH1, HTATIP2, HTRA1, HUWE1, HYI, HYOU1, IARS1, IARS2, ICAM1, IDE, IDH1, IDH2, IDH3A, IDH3B, IDH3G, IDUA, IFI44L, IGBP1, IGF2R, IGFALS, IGFBP2, IGFBP4, IGFBP5, IGFBP7, IGSF3, IGSF8, ILF2, ILF3, ILK, ILKAP, IMMT, IMPA1, IMPDH2, INPP4A, INPP5K, INTS10, INTS2, IPO4, IPO5, IPO7, IQGAP1, IQGAP2, IRAK4, IREB2, IRF3, ISG15, IST1, ITGA1, ITGA2, ITGA3, ITGA5, ITGA6, ITGAM, ITGAV, ITGB1, ITGB4, ITM2B, ITPR1, ITPR3, IVD, IVL, IVNS1ABP, JAK2, JMJD7, JUP, KARS1, KCNAB2, KCTD12, KDM1A, KHDRBS1, KHSRP, KIAA1217, KIAA2013, KIF13B, KIF5B, KIFC1, KLK10, KLK5, KNG1, KPNA3, KPNA4, KPNB1, KRAS, KRT10, KRT14, KRT18, KRT75, KRT80, KRT86, KTN1, L1CAM, L2HGDH, LACTB2, LAD1, LAMA1, LAMA3, LAMA4, LAMB1, LAMB2, LAMB3, LAMC1, LAMC2, LAMP1, LAMP2, LANCL1, LAP3, LARP1, LARS1, LASP1, LBP, LCP1, LDHA, LDHB, LDHD, LDLR, LEMD2, LETM1, LGALS1, LGALS3, LGALS8, LGALS9, LGALSL, LGMN, LHPP, LIG3, LIMA1, LIMD1, LIN7C, LIPE, LIPG, LLGL1, LLGL2, LMAN1, LMAN2, LMNA, LMNB1, LMNB2, LMO7, LONP1, LONP2, LOXL2, LOXL3, LPCAT2, LPL, LPP, LRBA, LRG1, LRP1, LRP2, LRPAP1, LRPPRC, LRRC40, LRRC41, LRRC47, LRRC59, LRRC8A, LRRFIP1, LSG1, LSM1, LSM3, LSM8, LSR, LSS, LTA4H, LTF, LUC7L3, LYN, LYPD3, M6PR, MACF1, MACROD1, MACROH2A1, MAGT1, MAMDC2, MAN2A1, MAN2B1, MAN2C1, MANBA, MAOA, MAOB, MAP1B, MAP1S, MAP2K3, MAP3K20, MAP4, MAP4K4, MAPK1, MAPK14, MAPKAPK3, MAPKAPK5, MARCKS, MAT2A, MAT2B, MATN4, MATR3, MAVS, MBLAC2, MBOAT7, MCAT, MCCC1, MCCC2, MCM2, MCM3, MCM4, MCM6, MCM7, MCU, MDH1, MDH2, ME1, ME2, MECR, MELTF, MEMO1, MET, METAP2, METTL26, MFGE8, MFN2, MFSD6, MGAM2, MGAT1, MGP, MGST1, MGST3, MIA2, MICAL1, MICAL2, MICALL2, MIEN1, MLEC, MLST8, MME, MMP13, MMP14, MMP2, MMP8, MMP9, MMRN2, MMS19, MNDA, MOGS, MON2, MOV10, MPI, MPO, MPRIP, MPST, MRC2, MRI1, MROH1, MRPL23, MRPL39, MRPL4, MRPL53, MRPS26, MRPS27, MRPS34, MRPS9, MSH2, MSMO1, MSN, MSRA, MT-CO2, MTA2, MTAP, MTARC2, MTCH1, MTCH2, MTDH, MTHFD1, MTHFD1L, MTM1, MTMR6, MTMR9, MTOR, MTX1, MUC5B, MVD, MVP, MYBBP1A, MYD88, MYEF2, MYG1, MYH10, MYH11, MYH14, MYH7, MYH9, MYL6, MYL9, MYLK, MYO18A, MYO19, MYO1B, MYO1C, MYO1D, MYO5A, MYO5B, MYO6, MYOF, NAA10, NAA15, NAA25, NAALADL2, NAE1, NAGA, NAGK, NAGLU, NAGPA, NAMPT, NANS, NAP1L1, NAPA, NAPRT, NARS1, NASP, NAT10, NBAS, NBEAL2, NCAPD2, NCAPG, NCAPH, NCBP1, NCCRP1, NCK1, NCKAP1, NCKIPSD, NCLN, NCOA5, NCSTN, NDOR1, NDRG1, NDRG2, NDUFA10, NDUFA12, NDUFA13, NDUFA2, NDUFA9, NDUFB10, NDUFB4, NDUFB7, NDUFB8, NDUFB9, NDUFC2, NDUFS1, NDUFS2, NDUFS3, NDUFS8, NDUFV1, NDUFV2, NECTIN1, NECTIN2, NECTIN4, NEDD4, NEK9, NELFB, NES, NFIB, NFKB1, NFKB2, NFS1, NHERF1, NHERF2, NIBAN1, NIBAN2, NID1, NID2, NIPSNAP1, NIPSNAP2, NIT1, NIT2, NLRX1, NMD3, NME1, NME2, NMRAL1, NMT1, NNT, NOB1, NOL6, NONO, NOP2, NOP56, NOP58, NPC1, NPC2, NPEPL1, NPEPPS, NPM1, NPNT, NQO1, NRM, NRP1, NSDHL, NSF, NSFL1C, NSUN2, NT5C2, NT5DC2, NUB1, NUCB1, NUCB2, NUCLEOLIN, NUDC, NUDCD1, NUDT21, NUDT3, NUMA1, NUP107, NUP155, NUP160, NUP188, NUP205, NUP35, NUP43, NUP54, NUP93, NUP98, NXN, OAS1, OAS2, OAS3, OASL, OAT, OCIAD1, OGA, OGDH, OGFR, OGT, OPA1, OPTN, OS9, OSBPL3, OSBPL5, OSBPL8, OSGEP, OSTF1, OSTM1, OTUB1, OVCA2, OXCT1, OXSR1, P2RX7, P3H1, P3H3, P4HA1, P4HA2, P4HB, PA2G4, PAAF1, PABPC1, PABPN1, PACSIN2, PACSIN3, PADI1, PADI2, PAFAH1B1, PAFAH1B2, PAFAH1B3, PAICS, PAK2, PAK4, PALLD, PALM2AKAP2, PAPSS1, PARK7, PARP1, PARP12, PARP14, PARP3, PARP6, PARVA, PAXX, PBDC1, PBRM1, PBXIP1, PC, PCBD1, PCCA, PCCB, PCDH12, PCK2, PCMT1, PCNA, PCYOX1, PCYOX1L, PCYT1A, PDCD10, PDCD4, PDCD6, PDCD6IP, PDE12, PDF, PDGFRB, PDHA1, PDHB, PDIA3, PDIA4, PDIA5, PDIA6, PDK3, PDLIM1, PDLIM4, PDLIM5, PDP1, PDS5A, PDXDC1, PDXK, PEA15, PEBP1, PELP1, PEPD, PERP, PES1, PEX11B, PEX5, PFAS, PFKL, PFKM, PFKP, PGAM5, PGD, PGGHG, PGK1, PGLS, PGM1, PGM2, PGM3, PGM5, PGRMC1, PGRMC2, PHB1, PHB2, PHF5A, PHLPP2, PHPT1, PI4K2A, PI4KA, PIGK, PIGR, PIGS, PIN1, PIP, PIP4K2C, PIR, PITHD1, PITPNA, PITPNB, PITRM1, PKN1, PKP2, PKP3, PLA2G3, PLA2G4A, PLA2G4E, PLA2G7, PLAA, PLAT, PLBD2, PLCB3, PLCD1, PLD2, PLD3, PLEC, PLEKHA6, PLEKHS1, PLG, PLIN2, PLIN3, PLOD1, PLOD2, PLOD3, PLRG1, PLS3, PLSCR1, PLSCR3, PLXNB2, PM20D1, PML, PMM2, PMPCA, PMPCB, PMVK, PNKP, PNMT, PNN, PNP, PNPO, PODN, POFUT2, POGLUT1, POGLUT3, POLD1, POLDIP2, POLDIP3, POLR1A, POLR1B, POLR2A, POLR2B, POLR2H, POR, PORCN, POSTN, PPA1, PPAT, PPCS, PPFIA1, PPFIBP1, PPFIBP2, PPIA, PPL, PPM1A, PPM1F, PPOX, PPP1CB, PPP1CC, PPP1R12A, PPP1R13L, PPP2R1A, PPP2R2A, PPP2R5D, PPP2R5E, PPP3CB, PPP4C, PPP4R1, PPP5C, PPP6R2, PPP6R3, PPT1, PRCP, PRDX1, PRDX2, PRDX3, PRDX4, PRDX5, PRDX6, PREB, PREP, PRICKLE2, PRKAA1, PRKAR1A, PRKAR2A, PRKCD, PRKCI, PRKCSH, PRMT1, PRMT5, PRMT7, PRNP, PROCR, PROM2, PRPF19, PRPF31, PRPF6, PRPF8, PRPS1, PRPSAP1, PRRC1, PRSS22, PRXL2A, PSAP, PSAT1, PSIP1, PSMA1, PSMA2, PSMA3, PSMA5, PSMA6, PSMA7, PSMB1, PSMB10, PSMB2, PSMB3, PSMB4, PSMB5, PSMB6, PSMB9, PSMC1, PSMC2, PSMC3, PSMC4, PSMC5, PSMD1, PSMD11, PSMD12, PSMD13, PSMD14, PSMD2, PSMD3, PSMD5, PSMD7, PSMD8, PSMD9, PSME1, PSME2, PSME3, PSME4, PSPC1, PSPH, PTBP1, PTGES2, PTGFRN, PTGIS, PTGR1, PTGR2, PTGR3, PTK7, PTMA, PTPA, PTPN1, PTPN11, PTPN12, PTPN23, PTPN6, PTPRF, PTPRK, PTPRZ1, PUF60, PUM3, PVR, PXDN, PYCR1, PYCR3, PYGB, PYGL, PYROXD2, QARS1, QKI, QPCTL, QSOX1, QSOX2, RAB10, RAB11FIP1, RAB14, RAB18, RAB21, RAB27A, RAB2A, RAB34, RAB35, RAB3GAP1, RAB3GAP2, RAB3IL1, RAB43, RAB4A, RAB4B, RAB5A, RAB5B, RAB5C, RAB6A, RAB7A, RAB8A, RAB8B, RABAC1, RABEPK, RABGGTA, RABIF, RABL6, RAC1, RACK1, RAD21, RAD23B, RAD50, RALB, RALY, RAN, RANBP1, RANBP2, RAP1B, RAP1GDS1, RARS1, RASA1, RAVER1, RBBP4, RBM10, RBM12, RBM14, RBM15, RBM25, RBM3, RBM39, RBM47, RBM8A, RBMX, RBP4, RCC1, RCC2, RCN1, RCN3, RDH12, REL, RELA, RELCH, RELL1, RETSAT, RFC4, RFTN1, RHOA, RHPN2, RIDA, RIGI, RILPL1, RIN1, RIOX1, RIOX2, RIPK3, RNASEL, RNF170, RNF213, RNH1, RNPEP, RO60, ROCK2, RPAP1, RPE, RPL10A, RPL12, RPL13, RPL13A, RPL14, RPL15, RPL18, RPL18A, RPL19, RPL21, RPL22, RPL23, RPL23A, RPL24, RPL27, RPL27A, RPL3, RPL30, RPL35, RPL5, RPL6, RPL7, RPL7A, RPL8, RPL9, RPLP0, RPLP2, RPN1, RPN2, RPRD1B, RPS10, RPS11, RPS12, RPS13, RPS14, RPS15A, RPS18, RPS2, RPS20, RPS21, RPS24, RPS26, RPS28, RPS3, RPS3A, RPS4X, RPS5, RPS6, RPS7, RPS8, RPSA, RRAS, RRAS2, RRBP1, RRM1, RRP12, RRP9, RRS1, RSAD2, RSL1D1, RTCA, RTCB, RTKN, RTN4, RTRAF, RUFY1, RUSF1, RUVBL1, RUVBL2, RWDD4, S100A1, S100A11, S100A12, S100A14, S100A16, S100A2, S100A8, S100A9, SACK1H, SACM1L, SAFB2, SAMD9L, SAMHD1, SAMM50, SAR1A, SARDH, SARS1, SART3, SBF1, SBNO2, SCAMP2, SCAMP3, SCARB2, SCCPDH, SCEL, SCLY, SCPEP1, SCRIB, SCRN2, SDHA, SDHB, SEC11A, SEC11C, SEC13, SEC14L4, SEC16A, SEC22B, SEC23A, SEC23B, SEC23IP, SEC24A, SEC24B, SEC24C, SEC31A, SEC61A1, SEC61B, SEC62, SEL1L, SELENBP1, SELENOT, SEMA3C, SEPHS1, SEPTIN10, SEPTIN11, SEPTIN2, SEPTIN7, SEPTIN8, SEPTIN9, SERBP1, SERPINA12, SERPINB1, SERPINB5, SERPINB8, SERPINB9, SERPINC1, SERPINH1, SET, SETD3, SF1, SF3A1, SF3A3, SF3B1, SF3B2, SF3B3, SFN, SFPQ, SFXN1, SFXN3, SGSH, SGTA, SH3BGRL3, SH3BP1, SH3GLB1, SH3GLB2, SHMT1, SHMT2, SHPK, SHTN1, SIAE, SIGMAR1, SIL1, SIRT5, SKIC2, SKP1, SLC12A2, SLC12A9, SLC1A5, SLC25A1, SLC25A10, SLC25A11, SLC25A12, SLC25A13, SLC25A20, SLC25A24, SLC25A3, SLC25A4, SLC25A5, SLC27A1, SLC27A3, SLC27A4, SLC29A1, SLC2A1, SLC2A4, SLC30A7, SLC3A2, SLC44A1, SLC45A2, SLC4A1, SLC4A1AP, SLC5A6, SLC75A1, SLK, SLPI, SLTM, SMARCA2, SMARCA4, SMARCA5, SMARCC2, SMARCD2, SMARCE1, SMC1A, SMC2, SMC3, SMPD1, SMPD2, SMU1, SMUG1, SNAP23, SNAPIN, SND1, SNRNP200, SNRNP40, SNRNP70, SNRPA1, SNRPD1, SNRPD2, SNRPD3, SNRPG, SNTB1, SNTB2, SNU13, SNX1, SNX18, SNX2, SNX27, SNX3, SNX4, SNX6, SNX7, SOAT1, SOD1, SOD2, SOD3, SORBS1, SORBS2, SORBS3, SORT1, SPAG9, SPARC, SPCS2, SPINK5, SPINT1, SPNS1, SPO11, SPON1, SPR, SPTAN1, SPTB, SPTBN1, SPTBN2, SPTLC1, SPTLC2, SQOR, SQSTM1, SRBD1, SRC, SREK1, SRGAP2, SRI, SRP68, SRPRA, SRPRB, SRPX, SRRM2, SRRT, SRSF1, SRSF10, SRSF2, SRSF3, SRSF7, SRSF9, SSB, SSH3, SSR4, SSRP1, SSU72, ST13, ST14, ST3GAL1, ST6GAL1, STAG1, STARD10, STAT1, STAT2, STAT3, STAT6, STAU1, STC1, STEAP2, STIP1, STOM, STOML2, STRAP, STRN, STRN3, STT3A, STT3B, STUB1, STX10, STX7, STXBP2, STXBP3, SUB1, SUCLA2, SUCLG2, SUGT1, SULT1A1, SULT2B1, SUMO1, SUN1, SUN2, SUOX, SUPT16H, SUPT5H, SURF4, SUSD2, SWAP70, SYNCRIP, SYNE2, SYNJ2BP, SYNM, SYNPO, SYNPO2, SYTL1, SYVN1, TAB1, TAGLN, TAGLN2, TAP1, TAPBP, TARDBP, TARS1, TARS2, TAX1BP3, TBC1D4, TBC1D9B, TBCA, TBCD, TBCE, TBL2, TCAF2, TCEA1, TCERG1, TCF25, TCIRG1, TCP1, TECR, TEP1, TEX10, TF, TFCP2, TFPI2, TFPT, TFRC, TGFB1I1, TGFBI, TGFBR3, TGM2, THADA, THBS1, THOC6, THOP1, THRAP3, THUMPD1, THY1, TICRR, TIMM10B, TIMM21, TIMM29, TIMM44, TIMM8A, TIMM8B, TIMMDC1, TIMP1, TIMP3, TINAGL1, TJP1, TJP2, TJP3, TKFC, TKT, TLN1, TLN2, TM9SF1, TM9SF2, TM9SF3, TM9SF4, TMED2, TMED4, TMED5, TMED7, TMED9, TMEM106B, TMEM132B, TMEM160, TMEM256, TMEM33, TMEM43, TMEM87A, TMEM91, TMLHE, TMOD2, TMPO, TMT1A, TMX1, TNC, TNFAIP2, TNPO1, TNPO3, TNRC6B, TNS1, TNXB, TOM1, TOMM22, TOMM70, TOP1, TOP2B, TOR1AIP1, TPBG, TPD52L2, TPI1, TPM1, TPM3, TPM4, TPMT, TPP1, TPP2, TPR, TPT1, TRA2A, TRA2B, TRADD, TRAP1, TRAPPC11, TRAPPC3, TRAPPC4, TRIM29, TRIOBP, TRIP10, TRIP12, TRIP4, TRRAP, TSLIG3B, TSN, TST, TSTD1, TTC38, TTLL12, TUBA4A, TUBB, TUBB4A, TUBB4B, TUBB6, TUBGCP3, TUFM, TWF1, TWF2, TXNDC5, TXNL1, TXNRD1, TXNRD2, TYMS, U2AF1, U2AF2, U2SURP, UBA1, UBA2, UBA3, UBA6, UBA7, UBE2K, UBE2L6, UBE2M, UBE2O, UBE2S, UBE2V1, UBE2Z, UBE3C, UBE4A, UBE4B, UBL4A, UBQLN1, UBR4, UBR5, UBTF, UBXN1, UBXN4, UCHL5, UFD1, UFL1, UGDH, UGGT1, UGGT2, UGP2, UHRF1, UMPS, UNC119B, UNC45A, UPF1, UPF2, UPP1, UQCR10, UQCRB, UQCRC1, UQCRC2, UQCRFS1, UQCRH, UQCRQ, UROD, USO1, USP10, USP14, USP24, USP39, USP4, USP47, USP5, USP9X, UTRN, VAMP3, VAMP8, VARS1, VASN, VASP, VAT1, VCAN, VCL, VCP, VDAC1, VDAC2, VIM, VPS11, VPS13C, VPS18, VPS26A, VPS26B, VPS26C, VPS28, VPS29, VPS33A, VPS35, VPS45, VPS4B, VPS51, VWA1, VWA2, VWA8, WARS1, WASF2, WASHC4, WASHC5, WASL, WDFY1, WDR1, WDR11, WDR18, WDR26, WDR43, WDR45, WDR6, WFS1, WLS, WNT5A, XAB2, XPNPEP1, XPO1, XPO4, XPO7, XRCC5, XRCC6, XRN2, YARS1, YARS2, YBX1, YBX3, YES1, YWHAB, YWHAE, YWHAG, YWHAH, YWHAQ, YWHAZ, ZC3HAV1, ZDHHC2, ZFPL1, ZNF185, ZNF326, ZNF428, ZPR1, ZW10, ZYX

Column: 12915_2023_1516_MOESM10_ESM.xlsx-Cluster1-Gene_name
Caption: showed the significant differences between the tumor of origin and the tumoroids (Additional File **10**)  Additional file 10: Table 7. List of proteins in the 2 clusters identified in the Hierarchical clustering of the most variable proteins between the Tumor, Fresh, Frozen and FrozenCell tumoroids conditions
Genes (136): ABCF1, ACTR2, ACTR3, AMPD2, ANXA8L1, AP1M1, ATP2A2, ATP5F1B, ATP6V0D1, BAG6, CAD, CCT2, CCT3, CCT4, CHP1, CKAP4, CLTC, CNOT1, COL4A1, COLGALT1, COPA, COPB1, COPB2, COPG2, CS, CSE1L, CTSD, DARS1, DDB1, DDX39A, DDX5, DNAJC13, DNM1L, DSP, DYNC1H1, DYRK1B, EEF1G, EEF2, EIF2S2, EIF3B, EIF3D, EIF3E, EIF3F, EIF3L, EIF4A3, ENO2, ERMP1, FASN, GAPVD1, GCN1, GPD2, HK1, HNRNPF, HSP90AB1, HSPA5, HSPA8, HSPD1, HSPG2, IARS1, IGF2R, IPO7, ITGA3, ITGA6, ITGB4, KPNB1, LAMB1, LAMB2, LAMC1, LARS1, LRPPRC, LSS, MCM3, MCM7, MOGS, NAA15, NDUFS1, NDUFV1, NID1, NPC1, NUP205, NUP93, PARP6, PFKP, PHLPP2, PLOD3, PMPCA, PRICKLE2, PSMC2, PSMC5, PSMD1, PSMD11, PSMD2, PSMD3, PSMD8, QARS1, RAB14, RACK1, RARS1, RPL13, RPL15, RPL30, RPL6, RPN1, RPN2, RPS10, RPS11, RPS13, RPS18, RPS3, RPS3A, RPS4X, RPS5, RPS8, RPSA, RUVBL1, RUVBL2, SARS1, SDHA, SEC13, SEC23A, SEL1L, SERPINH1, SLC3A2, SPARC, TCP1, TFPT, TGM2, TNPO1, TNPO3, TPP2, UBR4, UGGT1, UNC45A, USO1, USP9X, VPS35

Column: 12915_2023_1516_MOESM10_ESM.xlsx-Cluster2-Gene_name
Genes (118): ACSS1, ACTBL2, ACTG1, ACTN1, AHCY, AKR7L, ALB, ALDH9A1, ANKFY1, ANXA11, ANXA4, ANXA5, ANXA6, APRT, ARPC2, BCAT2, BLVRB, CAPN1, CAPN2, CCAR2, CCDC22, COL6A1, COL6A3, CORO1B, CTNNB1, DCTN2, DDX17, DDX39B, DNPEP, DPYSL2, EHD1, EHD2, EIF4B, ESYT1, EZR, FAM120A, FLNA, FN1, FUBP1, GARIN1B, GFPT1, GFUS, GLUD1, GNB1, GSN, HNRNPA2B1, HNRNPA3, HNRNPC, HNRNPK, HNRNPM, HSPB1, HUWE1, ICAM1, ILK, IQGAP1, KHSRP, LGALS1, LMNA, LRP1, LTF, MAP1S, MATR3, MLEC, MPO, MSN, MTDH, MYH11, MYH14, MYH9, MYL6, MYO1C, NASP, NUCB1, PDIA6, PLEC, PLXNB2, PML, PRDX4, PRPF19, PSMD5, PTGFRN, PTPN23, PYGB, RAD23B, RELA, RNPEP, RPS21, RPS28, RRBP1, SACM1L, SCAMP3, SEPTIN11, SERPINC1, SFXN3, SLC75A1, SNTB2, SPTAN1, SPTBN1, SRI, SRRT, SRSF1, STAT3, TAGLN2, THBS1, TIMM8A, TLN1, TMEM43, TPM3, TPP1, TUBB, TUBB4B, TXNDC5, UBA1, UGDH, UTRN, VASP, VCL, VIM

Column: 12915_2023_1516_MOESM8_ESM.xlsx-FreshOE-Cluster4-Gene_name
Caption: conditions, an analysis of the variation of abundance of common proteins to all conditions (23**8**)  Additional file 8: Table 5. List of proteins in the 6 clusters identified in the Hierarchical clustering of the most variable proteins between the Fresh, Frozen and FrozenCell conditions
Genes (43): ACLY, ACTR3, AGRN, ASNS, CCT2, CKAP4, COL6A3, DIAPH1, DPYSL2, EIF3M, ENAH, ENO2, ESYT1, ETFDH, EZR, FLNA, FUBP1, HNRNPH1, HSPB1, ITGB4, KRT14, LMNA, LRPPRC, M6PR, MACF1, PLEC, PRDX4, PSMC2, RAB14, RAB2A, RPL6, RPS21, RRAS, SEPTIN11, SFXN3, TCIRG1, TPP2, TUBB, UNC45A, UQCRH, VARS1, VCL, YWHAQ

Column: 12915_2023_1516_MOESM8_ESM.xlsx-FreshUE-Cluster3-Gene_name
Genes (50): ACAD9, ACTR2, AGL, ANXA8L1, AP1M1, ATP5F1C, CBS, COLGALT1, COPA, CPT1A, CTBP1, DAD1, DARS1, DDOST, DDX17, DYRK1B, EEF1G, EEF2, EFTUD2, EIF3K, GOT2, HSPD1, ICAM1, IPO7, ITGA6, LAMA1, MAPK1, MATR3, NDUFB4, NDUFS1, NDUFS2, NDUFS3, NDUFV1, NSUN2, NUCB1, OGDH, PLOD3, PML, PSMD2, RACK1, RPL30, RPL7A, RPS10, RPS2, SDHA, SMARCC2, SNRNP200, TPR, UQCRFS1, VPS35

Column: 12915_2023_1516_MOESM8_ESM.xlsx-FrozenOE-Cluster5-Gene_name
Genes (88): AMPD2, ANXA7, AP2A1, AP2A2, AP2B1, ARCN1, ATP6V0D1, BAG6, CCDC22, CKB, CLTC, CNOT1, COL4A1, COL6A1, COPB1, COPB2, COPG1, COPG2, CSE1L, DDX1, DDX5, DHX9, DNAJC13, DYNC1H1, EHD1, EIF3A, EIF3B, EIF3E, EIF3L, EIF4A3, FKBP10, FN1, GCN1, HNRNPF, HSPG2, HUWE1, HYOU1, LAMB1, LAMB2, LAMC1, LARS1, MOGS, MYH7, NID1, NONO, NUP205, NUP93, PHLPP2, PRICKLE2, PRPF8, PSMD1, PSMD3, PSMD8, RARS1, RELA, RPL13A, RPL14, RPL15, RPS11, RPS13, RPS18, RPS3, RPS8, RPSA, RUVBL1, RUVBL2, SEC13, SEC23A, SEC24A, SEC31A, SEL1L, SERPINC1, SERPINH1, SF3B3, SFN, SFPQ, SH3GLB1, SPARC, STAT3, STT3A, STT3B, TCP1, TNPO1, UBR4, UPF1, USO1, USP9X, XPO7

Column: 12915_2023_1516_MOESM8_ESM.xlsx-FrozenUE-Cluster6-Gene_name
Genes (193): ACAT2, ACO2, ACSS1, ACTBL2, ACTG1, ACTN1, ACTN4, AKR7L, ALDH9A1, ALDOA, ANXA1, ANXA2, ANXA4, ANXA5, APRT, ARL6IP5, ARPC2, ARPC4, ATIC, ATP1A1, ATP5F1A, ATP6V1A, ATP6V1B2, B3GAT3, BCAT2, CANT1, CAPG, CAPN1, CAPN2, CAPNS1, CAT, CCT3, CD44, CHCHD3, CHID1, CHP1, CLU, CORO1B, CTNNA1, CTNNB1, CTNND1, CYC1, CYP1B1, DCTN2, DLD, DLST, DNPEP, EHD4, EIF4G1, EIF5A, EPHX1, ETFB, FLNB, G6PD, GAA, GALNT2, GARIN1B, GARS1, GBF1, GFPT1, GFUS, GLUD1, GLUL, GMPS, GNB1, GSN, HK1, HNRNPA2B1, HNRNPH2, HNRNPK, HNRNPUL2, HSD17B4, HSP90AA1, HSPA4, HTRA1, IDH2, IQGAP1, ITPR3, JUP, KIAA2013, KRT18, KRT86, LAMA3, LAMB3, LAMC2, LAMP2, LDHA, LGALS9, LMAN1, LOXL3, LSS, LTF, MAN2B1, MAP1S, MCM6, MFGE8, MSN, MT-CO2, MVP, MYBBP1A, MYH14, MYL6, NARS1, NASP, NCLN, NIBAN2, NME1, NPEPPS, NPM1, NSDHL, P4HB, PA2G4, PARP6, PCK2, PCYOX1, PDIA3, PDIA4, PDIA6, PDXDC1, PFKL, PGM1, PGRMC1, PI4K2A, PLCD1, PLIN3, PLOD1, PLXNB2, PM20D1, PNKP, PNP, PPIA, PRDX1, PRDX6, PREP, PRMT5, PRPF19, PSMA1, PSMA3, PSMB1, PSMB2, PSMB5, PSMD13, PTGFRN, PTGIS, PTK7, PYCR1, PYGB, RAB5C, RAB6A, RAD23B, RBM12, RCC2, RNH1, RNPEP, RPS28, RRBP1, RTRAF, SAMHD1, SCAMP3, SFXN1, SHMT2, SLC25A1, SLC75A1, SND1, SPTAN1, SPTBN1, SQOR, SRI, SRPRB, SSR4, STAT1, SURF4, SYNCRIP, TAGLN2, TECR, TGM2, THBS1, TIMM8A, TINAGL1, TKT, TMEM43, TPM3, TRAP1, TTLL12, TXNDC5, UBA1, UBA7, UGGT1, UQCRB, USP5, UTRN, VCP, YWHAE

Column: 12915_2023_1516_MOESM8_ESM.xlsx-FrozenCellOE-Cluster2-Gene_name
Genes (62): AHCY, ANKFY1, APEX1, ATP5F1B, CCAR2, CCT5, CS, DDB1, DDX39A, DDX39B, DHX15, EIF2S3, EIF4A1, FASN, FKBP4, GANAB, HADHB, HNRNPM, HSP90B1, HSPA5, HSPA8, HSPA9, IDH3B, ILF3, IPO5, KHSRP, LGALS3, LIMA1, LRP1, LRRC59, MDH2, ME2, MPO, MTCH2, MYOF, NAGLU, NDUFA9, NSF, PC, PDHA1, PEX11B, PFKP, PHB1, PHB2, PMPCA, POLDIP2, PSMC1, PSMD5, RAB7A, RPS15A, RPS4X, SLC25A12, SNTB2, SRSF1, SRSF7, TFRC, TMED9, TMEM33, TPP1, TUFM, TXNRD1, VIM

Column: 12915_2023_1516_MOESM8_ESM.xlsx-FrozenCellUE-Cluster1-Gene_name
Genes (20): ALB, ANXA6, CAD, DNM1L, DNM2, EMC1, FAM120A, GLG1, H2AC18, ILK, LMAN2, MTDH, PABPC1, PGD, PSMC5, PSMD11, ROCK2, RPS3A, TLN1, TNPO3
